Paper: PMC6722002
Gene lists read by software from the paper's tables and supplementary files (Rummagene). Names were converted to human gene symbols, whatever the organism studied; row order is not kept.

Column: NIHMS1534161-supplement-4.xlsx-HERV1-KO-Symbol
Caption: that expression of 353 and 144 genes were significantly changed (Supplementary Fig. 9b, c, **Supplementary Table 3**)
Genes (266): AASS, ABCC8, ACTA1, ACYP2, ADCY2, ADGRE2, ADRA2A, AFP, AHNAK, AHSP, AJUBA, AMOTL1, ANKRD35, ANKRD9, ANXA2, ANXA3, AOC3, APCDD1, ATP10B, AVIL, BCHE, BCL2L14, BCL6, BGN, BMP4, BST2, BTG2, C19orf81, CABLES2, CALCR, CAV1, CCDC107, CCDC141, CCDC191, CCN1, CD164L2, CEBPZ, CELF5, CEMIP2, CLDN4, CLMN, CMKLR1, COL11A1, COL12A1, COL14A1, COL4A4, COL5A2, COL9A1, CPNE2, CREB5, CRYZ, CSF1, CTSK, CUZD1, CXCL5, CYTL1, DAZL, DGKB, DHRS2, DHRS3, DIAPH2, DISP1, DKKL1, DLC1, DMPK, DMTN, DPP7, DTNA, EDNRB, EFHD1, EMX1, ERVH48-1, EVI5L, FAM20C, FAT4, FBN2, FBP1, FBXW12, FEZ1, FHDC1, FLNC, FOXL2NB, FOXO3B, GABRD, GAP43, GCNT4, GNAI2, GNAZ, GNG11, GRHL3, GRID2, GRIN1, GRPR, GSN, H2BC11, HADHA, HEY2, HLA-DQB1, HMCN1, HMGN5, HMX2, HNMT, HPCAL4, HTR1A, HTR7, HTRA1, ICAM1, ID2, IGFBP5, IRAK1, IRX2, ISLR, JAKMIP1, JAKMIP2, JPH4, KAT2B, KBTBD8, KCNAB3, KCNE3, KCNG1, KCNJ6, KIAA0513, KLHL31, KLKB1, LCP1, LENG9, LETMD1, LIPA, LLPH, LMO3, LMO7, LRRC15, LRRC4B, M1AP, MACC1, MACROH2A2, MAP1LC3C, MATK, MCAM, MGARP, MICAL2, MOB3B, MOXD1, MYOF, NAT2, NDUFAF7, NHLH2, NLGN4Y, NPIPB11, NPTX1, NR5A2, NRK, NTN1, OLFML3, OLIG1, OR52A1, OTX1, PANX2, PCDH18, PCDH20, PCDH7, PCDHA10, PCDHGB4, PDE12, PDE6G, PDP1, PEG10, PHACTR2, PIM2, PIPOX, PKDCC, PKIB, PLAGL1, PLCB1, PLPPR3, PLXNB3, PPP1R1A, PREX1, PRKCH, PRKG2, PRRT2, PRTG, PTPN14, RAB17, RARRES2, RASAL3, RASGRF2, RBP7, REEP6, RGPD2, RGS5, ROBO2, RTN1, S100A10, SAMD4A, SATB2, SAXO5, SBSPON, SCGB3A2, SCNN1D, SCRN1, SELENOV, SERPINE1, SH3BGR, SHE, SIPA1L2, SIX6, SLC13A3, SLC38A4, SLC6A16, SLC7A11, SLCO1A2, SLFN12, SMARCD3, SNCA, SOX15, SPACA6, SPATA17, SPINK5, SYT15, SYT3, SYT9, TAGLN, TBC1D8, TEK, TFPI, TFPI2, THBS1, THBS2, TICAM1, TMEM240, TNC, TNFRSF11A, TNNT2, TPM1, TRANK1, TRDN, TRPV6, TTC39C, TTLL1, TTN, TXNIP, UNC5C, UPK3B, UVRAG, VCAN, VIL1, WLS, WNT3, XIAP, XKR7, YPEL1, ZIC2, ZIC3, ZNF100, ZNF239, ZNF486, ZNF502, ZNF517, ZNF525, ZNF562, ZNF585B, ZNF594, ZNF677, ZNF772, ZNF829

Column: NIHMS1534161-supplement-4.xlsx-HERV2-KO-Symbol
Caption: that expression of 353 and 144 genes were significantly changed (Supplementary Fig. 9b, c, **Supplementary Table 3**)
Genes (111): ABCA1, ADCY2, ADGRE2, AHNAK, ANXA2, ASTE1, BCHE, C19orf25, C19orf81, C1R, C22orf15, CACNA1A, CALCR, CALM2, CCDC107, CCDC120, CLDN4, CLEC11A, CMKLR1, CNTN2, COL14A1, CUZD1, CYP51A1, CYTL1, DCTPP1, DHRS2, DLGAP3, DLL1, DMPK, DOCK8, EDNRB, FRAT1, GRHL3, GRIN1, H2AC25, H2AC6, HAAO, HEY2, HMCN1, HMX2, HNMT, HRH3, HSPA4L, HTR7, ICAM1, IGFBP5, IRAK1, JPH4, KCND1, KLF4, KRCC1, LCP1, LEFTY1, LENG9, LETMD1, LRRC4B, M1AP, MACROH2A2, MAGED4B, MAP1LC3C, MATK, MMP9, MORF4L2, NEK11, NOS1, NPTX1, NPTX2, NTN1, OTX1, PCDHA6, PCDHGB4, PIM2, PKIB, PKP3, PLXNB3, PROB1, RAB17, RASAL3, RASGRP4, SCGB3A2, SCRN3, SH3BGR, SHANK1, SIPA1L2, SLC10A4, SLC22A31, SLC35A2, SLC8A2, SMIM24, SPINK5, SULT1A1, SYT3, TAGLN, TEK, TET2, TFE3, TFF3, TFPI2, THBS4, TMEM88, TMPRSS13, TMT1A, TRAM1L1, VGF, XK, ZNF100, ZNF229, ZNF585B, ZNF677, ZNF829, ZP3
